Source: Rummagene, which extracts columns of genes from supplementary tables. Genes are given as human symbols even where the study used another organism, and not in the table's order.

Genes (15): FOXP3, IFNG, RORC, GATA3, IL2, BCL6, PRF1, IL17A, GZMB, IL10, TGFB1, TNF, RUNX1, IL13, IL12A
Column: 41467_2019_13234_MOESM8_ESM.xlsx-a_Chi-squared_test-Supplementary_Table_6a_Skewing_of_phenotypic_parameters_in_expanded_TRAJ24L-expressing_clones_in_patients
Caption: 0.0001 than the 21 eTRAJ24L+ cells from patients (Fig. 7c, d and Supplementary Data **6**)  Supplementary Dataset 6

Paper: PMC6868281
